Paper: PMC10580809
Source: Rummagene, which extracts columns of genes from supplementary tables. Genes are given as human symbols even where the study used another organism, and not in the table's order.

Column: Table_1.docx-0-Target_Gene
Caption: uninfected hamster samples. The list of primers used in this study is provided in **Supplementary Table 1**  Click here for additional data file
Genes (18): CCR1, CRP, CSF2, CSF3, CXCL10, CXCL12, FGF2, IL10, IL4, IL6, MMP13, MMP2, MMP9, MYH11, SMAD2, TAGLN, TIMP2, TIMP3
